Source: Rummagene, which extracts columns of genes from supplementary tables. Genes are given as human symbols even where the study used another organism, and not in the table's order.

Genes (634): ABCD1 ACIN1 ACSL3 ADAM9 ADISSP AFG3L2 AHCTF1 AHI1 AHNAK AHNAK2 ALCAM ALDOA ALG1 ALG5 ALPL AP3D1 ARG1 ARID1B ARID4A ARID4B ARK2N ASPH ATF7 ATL3 ATN1 ATP1A1 ATP1B3 ATP2A2 ATP6V1H ATRX ATXN2 ATXN2L AUP1 AUTS2 AXIN1 AZGP1 BAX BCAP31 BCLAF1 BLMH BMP2K BRD4 BRD7 BRD8 BRMS1L BSG BST2 C1orf35 C5orf24 CACNA1A CADM1 CALD1 CALML5 CANX CAPN1 CASP14 CAT CAVIN1 CBLL1 CBX1 CBX3 CBX4 CCAR1 CCDC85C CCNT1 CD44 CDC20 CDK12 CDSN CEBPB CEBPD CENPC CEP170 CERS2 CFL1 CHAF1A CHAMP1 CHD1 CHD8 CHERP CITED2 CIZ1 CLTC COMT COPB1 COPS3 COX4I1 COX6A1 CPSF7 CPT1A CREB3L2 CREB5 CSE1L CSTA CTCF CTSD CTTN CUX1 CYB5B CYB5R3 CYBA CYCS CYP51A1 DCD DDOST DDX42 DHCR24 DHX15 DHX9 DLX2 DLX6 DNAJC1 DNTTIP2 DPF2 DSC1 DSC3 DSG1 DSG2 DSP DUSP11 DYRK1A ECM1 EEF1G EEF2 EHMT1 EIF3E EIF3L EIF4B EIF4G1 ELOA EMD ENG ENO1 EPC2 ERGIC1 ERLIN1 ESYT1 FABP5 FAM222B FAM76B FASTKD2 FBRS FBRSL1 FDPS FIP1L1 FLNA FLYWCH1 FOSL2 FOXC2 FOXF2 FOXJ3 GALNT2 GAPDH GAPVD1 GATA2 GATA6 GATAD2A GATAD2B GEMIN5 GGCT GLG1 GLIS3 GOLIM4 GPALPP1 GPATCH8 GPI GPS2 GRN GSDMA GSE1 GTF2A1 GTF2I GTF3C3 GTF3C4 H4C1 HACD2 HAL HINT1 HLA-B HLA-C HM13 HMBOX1 HMGA1 HNRNPA2B1 HNRNPA3 HNRNPC HNRNPH1 HNRNPL HNRNPM HNRNPR HNRNPU HSD17B12 HSPA5 HSPA8 HSPB1 HSPD1 IARS1 IK ILF2 IPO7 IPO9 IQSEC1 IRF2 IRF2BP2 ITGB1 JAGN1 JUN JUNB JUP KHDRBS1 KIF20B KLF4 KLF5 KLK7 KMT2E KNOP1 KPLCE KPNB1 KPRP KRT1 KRT19 KTN1 L1CAM LAMP1 LBR LDHB LEMD2 LETM1 LGALS7 LMAN1 LMAN2 LMNA LMNB1 LMNB2 LPCAT1 LRCH1 LRPAP1 LRRC59 LTF LYZ MAFA MAFB MAFK MAGT1 MAP4 MAP7 MATR3 MAZ MBD1 MCAM MEAF6 MECOM MECP2 MEPCE MFAP1 MFF MGA MIA3 MITF MKI67 MLEC MLLT10 MN1 MNT MORF4L2 MPHOSPH10 MPHOSPH6 MSANTD4 MT-CO2 MTCH1 MTCH2 MTCL1 MTDH MYH9 MZF1 NCBP1 NCBP3 NCCRP1 NCLN NCOR2 NDUFB3 NFIL3 NFX1 NFXL1 NHP2 NKD1 NKD2 NKTR NNT NOC2L NOC3L NOC4L NOL6 NOLC1 NONO NOP14 NOP58 NOTCH2 NPM1 NR4A3 NSD3 NSDHL NSMCE2 NUCLEOLIN NUFIP2 NUP107 NUP210 NUP43 NUP85 NUP93 ONECUT2 ORC2 OXA1L P2RX2 PBXIP1 PCID2 PDS5A PELP1 PES1 PGRMC1 PHF10 PHF14 PHF23 PHF6 PHLDA1 PIGK PIP PKM PKP1 PLEC PML PNISR PNN PODXL POF1B POLR1G POLR3D POR PPHLN1 PPIA PPIG PPP1R10 PPP2R5E PPP4R3A PPP6R3 PQBP1 PRDM11 PRDM2 PRDX1 PRDX2 PRICKLE3 PRP4K PRPF40A PRPF8 PRR7 PSMB6 PSMD1 PSMD3 PSMD6 PUF60 PVR RAB1A RAB34 RAB7A RAB8A RABGGTB RAD1 RANBP1 RANBP2 RARS1 RBAK RBBP6 RBBP7 RBBP8 RBM14 RBM15B RBM22 RBM25 RBM27 RBM33 RBM6 RBM7 RBM8A RBMX RDH11 REEP5 REPIN1 RERE RFX1 RHOG RNASE7 RNF111 RNF216 RNPS1 RPL10A RPL13 RPL15 RPL23A RPL27A RPL3 RPL8 RPN1 RPN2 RRBP1 RREB1 RRP12 RRP15 RSF1 RTN4 S100A11 S100A7 S100A8 S100A9 SACM1L SAFB SAFB2 SALL4 SAP130 SAP18 SAP30 SARNP SART1 SBSN SCAF11 SCAMP3 SCARB1 SCCPDH SCD SDF2 SDF2L1 SEC16A SEC22B SEC61A1 SEC61B SEC62 SEC63 SEMG1 SENP1 SERBP1 SERPINB12 SERPINB3 SF1 SF3A2 SF3B1 SF3B2 SF3B4 SFN SFPQ SGPP1 SLC16A1 SLC1A5 SLC25A3 SLC25A5 SLC27A4 SLC30A7 SLC39A10 SLC39A6 SLC39A7 SLC3A2 SLC7A5 SLPI SLTM SLU7 SLX4 SMARCC1 SMARCC2 SMARCE1 SNIP1 SNRNP200 SNRNP70 SNW1 SOD1 SON SOWAHC SP100 SP3 SPCS1 SPCS2 SPINDOC SPTBN1 SPTLC1 SRPRB SRRM1 SRRM2 SRSF1 SRSF2 SRSF3 SRSF6 SRSF7 SSR3 SSR4 STAG2 STIP1 STOM STT3B SUDS3 SUMO1 SUMO2 SUMO3 SYMPK SYNGAP1 TAB2 TAF2 TAP2 TAPBP TBC1D10B TBC1D15 TBC1D5 TBX1 TCERG1 TCF12 TCF20 TCF7L2 TCOF1 TDG TECR TFIP11 TFPT TFRC TGM1 TGM3 THRAP3 TMCO1 TMED10 TMEM109 TMEM165 TMEM209 TMEM33 TMEM41B TMEM43 TMPO TMX1 TMX2 TMX3 TNPO1 TNR TOP1 TOP2A TOP2B TOPORS TP53BP1 TPI1 TPM3 TRA2A TRIM28 TRPS1 TSC22D1 TSN TXN TXNDC12 UBAP2 UIMC1 USO1 USP34 UTP14A VAPA VAT1 VGLL3 VIM VPS35 VPS72 WAC WDR1 WIZ XPO1 YLPM1 YTHDC1 YY1 YY2 ZBTB33 ZBTB38 ZBTB4 ZC3H11A ZC3H13 ZC3H14 ZC3H18 ZCCHC7 ZEB1 ZFP37 ZFP62 ZIC2 ZIC5 ZKSCAN1 ZKSCAN8 ZMAT2 ZMPSTE24 ZMYM4 ZMYND8 ZNF106 ZNF143 ZNF146 ZNF148 ZNF184 ZNF202 ZNF232 ZNF24 ZNF263 ZNF280C ZNF280D ZNF281 ZNF30 ZNF316 ZNF317 ZNF319 ZNF320 ZNF326 ZNF331 ZNF384 ZNF451 ZNF460 ZNF462 ZNF552 ZNF574 ZNF579 ZNF609 ZNF616 ZNF629 ZNF639 ZNF644 ZNF646 ZNF652 ZNF655 ZNF668 ZNF687 ZNF691 ZNF768 ZNF771 ZNF776 ZNF8 ZNF800 ZNF836 ZNF845 ZSCAN12 ZZZ3
Column: pnas.2320995121.sd03.xlsx-210220_Statistics_Pendas_RNF212-Unnamed_2

Genes (1092): AAAS AAR2 ABCB10 ABCB7 ABCD1 ABCD3 ABHD12 ABHD3 ACSL3 ACSL4 ACTB ACTN1 ACTN4 ACTR2 ADAM9 ADISSP ADRM1 AFF4 AFG3L2 AGPAT5 AGPS AHCTF1 AHNAK ALCAM ALDOA ALG1 ALG5 ALPI ALPL ALYREF ANAPC1 ANTXR1 ANXA1 AP2A1 AP2B1 AP2S1 AP3D1 APMAP APOBEC3B AQR ARG1 ARID1B ARID2 ARID5B ARIH1 ARL6IP5 ASPH ASXL2 ATL2 ATL3 ATN1 ATP1A1 ATP1B1 ATP1B3 ATP2A2 ATP5MK ATP6V1H ATXN10 ATXN2 ATXN2L ATXN3 AUP1 AUTS2 AXIN1 AZGP1 B4GALT1 BAG2 BAIAP2L1 BAK1 BASP1 BAX BAZ1B BCAP31 BCLAF1 BLMH BMP2K BRAP BRD4 BSG BST2 BTF3 BUB3 C1orf35 CACNA1A CACYBP CADM1 CALML5 CAMK2G CAND1 CANX CAPN1 CAPRIN1 CARM1 CASC3 CASP14 CAT CAVIN1 CAVIN3 CBL CBLL1 CBX1 CBX3 CBX4 CBX5 CCAR2 CCDC47 CCDC50 CCDC77 CCDC85C CCNT1 CCNT2 CCT2 CCT3 CCT5 CCT7 CCT8 CD2AP CD44 CD55 CD9 CD99 CDC20 CDC34 CDC42 CDC50A CDK2 CDKN1A CDKN2A CDSN CEBPZ CENPC CEP128 CEP131 CEP170 CERS2 CFAP36 CFL1 CHAMP1 CHD1 CHD4 CHD8 CHERP CHTOP CITED2 CKAP4 CKB CLPTM1 CLPTM1L CLTC COMT COPA COPB1 COPS3 COPZ1 COX4I1 COX6A1 CPEB4 CPSF3 CPSF6 CPSF7 CPT1A CREB5 CSDE1 CSE1L CSTA CTCF CTNNB1 CTNND1 CTSC CTSD CUEDC1 CYB5B CYB5R3 CYBA CYC1 CYCS CYFIP1 CYP51A1 CYRIB DAD1 DAPK1 DCAF7 DCD DDB1 DDB2 DDI2 DDIT4 DDOST DDX21 DDX42 DDX5 DHCR24 DHCR7 DHX15 DHX36 DHX9 DIP2B DLX2 DLX6 DNAJA1 DNAJB1 DNAJB12 DNAJB2 DNAJC1 DROSHA DSC1 DSC3 DSG1 DSG2 DSP DUSP11 DVL3 DYRK1A EBNA1BP2 EBP ECM1 EEF1D EEF1G EEF2 EEF2K EFTUD2 EGFR EIF3A EIF3E EIF3G EIF3I EIF3L EIF4A1 EIF4B EIF4G1 EIF6 ELAVL1 ELL2 ELMOD2 ELOA EMC1 EMC3 EMC8 EMD ENG ENO1 EPB41L2 EPHX1 EPS15 EPS15L1 ERBIN ERGIC1 ERGIC2 ERGIC3 ERH ERLIN1 ESYT1 ESYT2 EZR FABP5 FADS1 FAM120A FAM162A FAM222B FAM76B FAM8A1 FAR1 FASN FASTKD2 FASTKD4 FAU FBL FBRS FBRSL1 FBXO11 FDPS FGFRL1 FHOD1 FIP1L1 FLNA FLOT1 FLOT2 FLYWCH1 FNDC3A FOXC2 FOXF2 FOXJ3 FOXL2 FOXP1 FUBP1 FUBP3 FXR1 G3BP1 GALNT2 GALNT7 GANAB GAPDH GAPVD1 GATA2 GATA6 GBE1 GEMIN4 GEMIN5 GEMIN8 GGCT GLG1 GLI4 GLIS3 GLMN GNAI2 GNAI3 GNAS GNB1 GNPAT GOLIM4 GOLM2 GPAA1 GPAT4 GPATCH8 GPI GPS2 GPX8 GRINA GRN GSE1 GTF2A1 GTF3C3 GTF3C4 H1-2 H1-5 H2AC20 H2AC21 H2AC6 H2AC7 H2AX H2BC14 H2BC21 H3-7 H4C1 HACD2 HACD3 HACL2 HAGH HAT1 HEATR3 HGS HIF1A HINT1 HLA-A HLA-B HLA-C HM13 HMGA1 HMGB2 HMGN2 HNRNPA0 HNRNPA2B1 HNRNPA3 HNRNPAB HNRNPC HNRNPD HNRNPDL HNRNPF HNRNPH1 HNRNPH3 HNRNPK HNRNPL HNRNPM HNRNPR HNRNPU HSD17B12 HSP90AA1 HSP90AB1 HSP90B1 HSPA5 HSPA8 HSPA9 HSPB1 HSPD1 IARS1 IDE IGF2BP1 IGF2BP3 IK ILF2 IMPDH2 INCENP INF2 INTS3 IPO5 IPO7 IPO9 IQSEC1 ITCH ITGA3 ITGB1 JAGN1 JMJD1C JUP KCTD10 KHSRP KIF20B KIF23 KLF4 KLF5 KLK7 KMT2E KPLCE KPNA2 KPNB1 KPRP KRT18 KRT19 KTN1 KYNU L1CAM LAMP1 LAMP2 LANCL1 LARP1 LARP4 LBR LDHA LDHB LEMD2 LEMD3 LETM1 LGALS7 LIMA1 LMAN1 LMAN2 LMNA LMNB1 LMNB2 LOX LPCAT1 LPCAT2 LRBA LRCH1 LRPAP1 LRRC59 LSG1 LSS LTF LUC7L2 LYZ M6PR MACROH2A1 MAD2L1 MAFA MAFB MAGED2 MAGT1 MAP4 MATR3 MAZ MBNL3 MBOAT7 MCAM MCAT MCM4 MCM7 MCU MECOM MECP2 MED16 MEIS1 MEPCE MFF MFN2 MGAT2 MGST3 MIA3 MIB1 MIDEAS MIS18BP1 MISP MKI67 MLEC MLLT11 MMS19 MN1 MNT MORF4L1 MORF4L2 MPZL1 MT-CO2 MTCH1 MTCH2 MTCL1 MTDH MTPAP MYBBP1A MYC MYH9 MYOF NAA15 NAA25 NAA50 NACA NAP1L4 NASP NCAPG NCBP1 NCCRP1 NCEH1 NCKAP1 NCLN NCOR2 NDC1 NDUFA8 NDUFB11 NDUFB3 NDUFB5 NDUFB8 NEDD4L NELFB NFIA NFX1 NFXL1 NHERF2 NHS NKD1 NKD2 NLK NNT NOAZFP NOC2L NOC3L NOC4L NOL11 NOL6 NONO NOP14 NOP9 NOSIP NOTCH2 NPM1 NR4A3 NRDC NSDHL NSFL1C NSUN2 NUCLEOLIN NUFIP2 NUP107 NUP153 NUP155 NUP160 NUP188 NUP205 NUP210 NUP43 NUP85 NUP93 NUP98 NUSAP1 ODF2 ODR4 ONECUT2 ORC2 ORC3 ORC5 OTUD5 OTX1 OXA1L P4HB P4HTM PABPC4 PABPN1 PACSIN3 PAFAH1B1 PAFAH1B3 PAK1IP1 PARVA PBXIP1 PCBP1 PCID2 PCLAF PCM1 PDE3A PDIA3 PDLIM7 PDS5A PEG10 PELP1 PES1 PEX13 PGK1 PGRMC1 PHF3 PHF6 PHLDA1 PIBF1 PIGK PIGS PIP PJA2 PKM PKN2 PKP1 PLEC PLOD1 PNN PODXL POF1B POGZ POR POU3F1 PPHLN1 PPIA PPP1R10 PPP2R5D PPP2R5E PPP4R3A PPP6R3 PRAF2 PRDX1 PRDX2 PREB PRICKLE3 PRKDC PROCR PRP4K PRPF40A PRPF8 PRR7 PSIP1 PSMA6 PSMB1 PSMB6 PSMC1 PSMC2 PSMC3 PSMC4 PSMC5 PSMD1 PSMD2 PSMD3 PSMD4 PSMD6 PTBP1 PTDSS1 PTGES PTMA PTOV1 PTPRF PUM1 PVR PWP2 QSOX2 RAB10 RAB11FIP5 RAB14 RAB18 RAB1A RAB2A RAB34 RAB5C RAB6A RAB7A RAB8A RABAC1 RABGAP1 RABGEF1 RABGGTB RAC1 RACK1 RAD18 RAD23A RAD23B RAE1 RAI14 RALY RAN RANBP2 RARS1 RBAK RBBP4 RBBP6 RBBP7 RBCK1 RBM14 RBM15B RBM27 RBM33 RBM7 RDH11 REEP5 REPIN1 RER1 RERE RFWD3 RFX1 RHOG RHOT2 RICTOR RIF1 RLF RLIM RNASE7 RNF111 RNF114 RNF168 RNF187 RNF216 RNF220 RNF5 ROR2 RPL10A RPL11 RPL12 RPL13 RPL14 RPL15 RPL18 RPL18A RPL19 RPL21 RPL22 RPL23 RPL23A RPL24 RPL26 RPL27 RPL27A RPL28 RPL29 RPL3 RPL30 RPL31 RPL32 RPL37 RPL38 RPL4 RPL5 RPL7A RPL8 RPN1 RPN2 RPS11 RPS14 RPS16 RPS17 RPS19 RPS20 RPS23 RPS24 RPS27A RPS3 RPS3A RPS6 RPS7 RPS8 RPSA RRBP1 RRP12 RSBN1 RTN3 RTN4 S100A10 S100A7 S100A8 S100A9 SACM1L SAFB SAFB2 SAMHD1 SARNP SART1 SBSN SCAF11 SCAMP3 SCARB1 SCCPDH SCD SDAD1 SDF2 SDF2L1 SEC11A SEC16A SEC22B SEC31A SEC61A1 SEC61B SEC62 SEC63 SEL1L SEMG1 SEMG2 SENP1 SERBP1 SERPINB12 SERPINB3 SERPINH1 SESTD1 SETDB1 SF1 SF3A2 SF3B1 SF3B2 SF3B4 SFN SFPQ SFXN1 SGPL1 SGPP1 SIN3A SIX2 SLC16A1 SLC16A3 SLC1A5 SLC25A3 SLC25A5 SLC27A2 SLC27A4 SLC2A1 SLC30A1 SLC30A7 SLC35E1 SLC39A10 SLC39A14 SLC39A6 SLC39A7 SLC3A2 SLC7A11 SLC7A5 SLPI SMARCA4 SMARCC1 SMARCC2 SMARCE1 SMC1A SNAP23 SNIP1 SNRNP200 SNRNP70 SNRPD2 SNRPD3 SNRPE SNW1 SOAT1 SOD1 SOD2 SOWAHC SPART SPCS1 SPCS2 SPCS3 SPECC1 SPINDOC SPTBN1 SPTLC1 SQSTM1 SREBF1 SRP14 SRPRB SRRM2 SRSF1 SRSF2 SRSF3 SRSF6 SRSF7 SRSF9 SSBP1 SSR3 SSR4 STAG2 STAM STAMBP STAT3 STIM1 STIP1 STOM STRIP1 STT3A STT3B STX4 STX5 SUMO1 SUMO2 SUMO3 SUPT16H SUPV3L1 SURF4 SUSD5 SYMPK SYNCRIP SYNGAP1 SYNPO TAB2 TAF2 TAP1 TAP2 TAPBP TARS1 TAX1BP1 TBC1D10B TBC1D15 TBC1D23 TBC1D4 TBC1D5 TBCD TBX1 TCEAL4 TCEAL9 TCF12 TCF20 TCP1 TECR TENT4B TFAP2A TFAP4 TFIP11 TFRC TGM1 TGM2 TGM3 THAP12 THEM6 THOC2 THRAP3 TIMELESS TIMM21 TKT TLE3 TMCO1 TMED10 TMED9 TMEM109 TMEM132A TMEM165 TMEM205 TMEM209 TMEM33 TMEM41B TMEM43 TMEM65 TMEM97 TMPO TMT1A TMX1 TMX2 TMX3 TNKS TNPO1 TNPO3 TOLLIP TOP1 TOP2A TOPORS TOR1AIP2 TPD52L2 TPI1 TPM1 TPM3 TPR TPX2 TRA2A TRAF4 TRAFD1 TRIM25 TRIM28 TRIP12 TSC22D1 TSN TUBA1B TUBA4A TUBB TUFM TXN TXNDC12 TXNIP UBA1 UBAP2 UBAP2L UBE2A UBE2B UBE2D2 UBE2L3 UBE2T UBE4A UBE4B UBFD1 UBQLN1 UBXN1 UCHL3 UHRF1 UIMC1 UNC13D URB2 USO1 USP34 USP5 USP6NL UTP4 VAMP3 VAPA VAPB VAT1 VCP VDAC1 VDAC2 VEZF1 VGLL3 VIM VPS35 WAC WDR1 WDR18 WDR3 WDR33 WDR36 WDR83OS WIZ WRNIP1 XPO1 XPO5 XPO7 XPOT XRCC5 YBX1 YBX3 YIPF5 YME1L1 YTHDC1 YWHAB YWHAE YWHAG YY1 YY2 ZC3H14 ZFAND2B ZFC3H1 ZFP30 ZFP37 ZFP62 ZFYVE16 ZIC2 ZIC5 ZKSCAN1 ZMPSTE24 ZMYND11 ZNF106 ZNF121 ZNF142 ZNF143 ZNF146 ZNF16 ZNF174 ZNF184 ZNF205 ZNF214 ZNF250 ZNF260 ZNF280C ZNF280D ZNF281 ZNF316 ZNF317 ZNF319 ZNF320 ZNF331 ZNF358 ZNF384 ZNF420 ZNF451 ZNF460 ZNF532 ZNF552 ZNF555 ZNF566 ZNF574 ZNF581 ZNF594 ZNF609 ZNF616 ZNF629 ZNF644 ZNF646 ZNF652 ZNF655 ZNF664 ZNF668 ZNF691 ZNF696 ZNF768 ZNF771 ZNF776 ZNF8 ZNF84 ZNF845 ZNF865 ZNF888 ZNRD2 ZSCAN12 ZWINT
Column: pnas.2320995121.sd04.xlsx-210219_RNF212B_Ubiquitin_Statis-Unnamed_2

Paper: PMC11194559
